Source: Rummagene, which extracts columns of genes from supplementary tables. Genes are given as human symbols even where the study used another organism, and not in the table's order.

Genes (7): C2 C3 C4A C5 C6 C7 HR
Column: v1.xml-Table_1-Collimator_Type

Paper: PMC2860871
